Source: Rummagene, which extracts columns of genes from supplementary tables. Genes are given as human symbols even where the study used another organism, and not in the table's order.

Genes (18): PCYT2, AGBL5, ZC3H12B, TNNC2, GDAP2, TMEM214, GTF3C2, MAMDC4, MSGN1, DERL3, TRPC7, PHF6, RASGRP3, TMEM50B, HS6ST1, HCN1, NLK, AAR2
Column: 12864_2022_8773_MOESM2_ESM.xlsx-B21N_unique_clmr_genes-Table_S2_Genes_exhibiting_low_methylation_in_a_single_cell_type
Caption: in a given cell type as cell lowly methylated regions (cLMRs). A total of 3**2**  Additional file 2: Table S2. Genes exhibiting low methylation in a single cell type

Genes (1036): GATB, CDCP1, BRF1, PLD3, RNF222, SARS1, SPTLC2, THNSL2, NAP1L4, CFAP100, FOXG1, COLEC12, TDRD10, ZBTB18, TCAP, SF3A1, GAS6, SLC25A43, STOML1, RAB23, ITLN2, PLIN1, MYO1G, BMP6, NUAK1, BHMT, CACNA1S, ARMC6, POMT1, CFAP20, FLOT2, GEM, MSL2, SLC4A3, PCARE, WRAP73, FOCAD, DCPH1, IFT140, NSRP1, SYT3, SPTBN4, HDDC2, RNF19A, APBB1, RAB25, SBF2, CBY2, KDELR2, ZSWIM4, ACSF2, BCKDHB, RAB11FIP3, MID1, ALKBH2, CDIN1, ALOX12B, TNFRSF17, C2CD2L, LRRC32, PLEKHG3, ITGB6, DNAJB13, NSUN5, BIN3, CRYBB2, SLC17A5, MAPK8, CCDC69, PLCH2, RER1, DYNLRB2, SPIRE2, NUGGC, IDO2, TMEM239, TOM1, HEYL, TRPC3, DHRS7C, IFFO2, PKD1, PRSS12, ITM2C, ALG12, XCR1, SRRM4, LRRK2, MRPL52, IFT88, MCM2, HIP1, NFXL1, COL4A4, NIM1K, SLCO2B1, ASH1L, SLCO5A1, FER, ZNF326, USP13, FRMD6, CTCFL, OTOF, NKIRAS1, ADCY6, BRS3, SH3GLB1, PRKCZ, KANK1, TM9SF2, GABBR1, AP1B1, DPM1, ALDH8A1, LHFPL3, MIA3, TSC1, HDAC7, NOTCH4, DYRK3, RNF5, RNF183, SLC27A4, CBLIF, SLC1A7, KCTD7, DRC12, CDC40, WDR64, DRC3, RAB26, CHID1, ADGRG7, TNFAIP2, HTD2, UBALD2, LRRC38, NT5M, RIMS4, RALB, NIPBL, AKR1E2, RAB30, ACTA2, POU2AF2, MAL, GUCA1A, TECPR1, TSPAN15, RNF223, CAPN5, ZBTB24, FLT4, LIN54, SLC47A1, C1orf174, SUN5, CNBD2, CSPG4, SACK1D, NT5DC4, SEZ6L, CBFA2T2, ONECUT1, PDE2A, HNRNPH2, SLC16A14, SEPTIN12, SMAP1, TIMM44, PTPN2, SCAF4, ZBTB47, SVOP, FOXP4, BSND, CMKLR2, RHPN2, INAVA, HSPA5, SYT14, RUBCN, EFHC1, OTULIN, ACADSB, GAA, MCOLN2, PLA2G2F, INPP5F, SLC68A1, RDH13, BRMS1, HPD, SUN1, PHF3, SCLY, MAP3K13, MTA1, MON1A, TSR1, LIM2, PPP1R3B, RGS17, ALMS1, RAI2, ZFTRAF1, BDKRB1, CPN2, DMKN, SCN11A, DCLK1, WWTR1, FANCB, TMEM208, DOT1L, GTSF1, ZNF565, TOR1AIP2, SENP2, ATP5ME, PHACTR3, MAP2K3, EXT2, NID2, GPKOW, ABCA3, DRAM2, ARL3, PRRT3, C1orf115, SNX22, KCNN1, MCCD1, WASHC5, MBD4, DRC4, CIB4, P4HA1, APAF1, SDC1, CCNL1, CHD5, WTIP, THRAP3, ITSN2, CCDC92B, PGBD2, GPD2, HEBP1, MNDA, MTA3, MTPAP, MZB1, HS3ST2, TCTN2, OSBPL1A, SUCLG1, SYPL1, OVGP1, DHCR7, PLLP, SPATA6, VPREB1, PGCKA1, PGGT1B, AGRN, DEGS2, ZNF70, FAM221A, CALML5, ZNF483, PLEKHA4, GRIN1, IRF6, DCT, SMIM9, PTER, STAC2, CTCF, VIL1, RNF144A, SLC16A3, LMTK2, DPH1, UBAP2, MYH7, HID1, ZNF282, B3GNT7, MARK1, CMPK1, LDHD, MIGA1, ADA, PBXIP1, CDK2AP2, YKT6, ZBTB43, CHFR, TFDP1, BCAM, NBAS, AKAP17A, C19orf67, NFAT5, CCDC188, TBC1D9B, WIPF3, QSER1, ADAT2, MMP12, FLACC1, C1QTNF12, SLC15A4, CACNA2D2, DNAJB2, EHD1, METAP2, FAM161A, OTOGL, EBF4, CERS4, AMN, MARCHF3, NFKBIE, EFNA2, MEGF11, BPIFB6, CD2AP, DCHS1, GINS4, SLC39A9, NT5C3A, TNNT1, RASAL1, CPNE1, PCK1, BCR, DPRX, RASGRF2, CD79B, KCNH2, NEK1, SYT11, CLXN, COMMD4, FCER2, OXR1, WNT11, MTM1, CORO1A, FAM131C, PNLIPRP2, PLEKHA5, AKAP4, NCOA7, DISP2, WFIKKN2, KHK, FBP1, CARHSP1, EXOC7, COL9A3, KIAA1755, FADS6, MALT1, GLIS2, SLX4, NAAA, ATG14, LRRC75A, ZNF148, HTR2C, KCNMB4, RNF122, STUM, SLC2A11, GIT1, BTBD7, RAB11FIP5, RAB39A, FBXL20, KIRREL1, NHERF4, MRPL36, DNAH17, ARPC5, SBDS, CPOX, PDE1A, PARP1, APCS, ADAP2, ECEL1, CAPSL, SAP18, METTL21A, ANXA4, BAZ2A, TBC1D8, PDHX, TAC3, BCL2L12, CCL17, PTCD3, HOMER1, PODXL2, STARD3, NOD1, CENPM, CSRNP3, F9, TLN2, UBE2D1, MPHOSPH9, ITPR3, CABYR, MTRF1, STKLD1, DEAF1, LRP2BP, OSBPL6, ACSM5, PDE3A, INO80, TOMM34, KCNMB1, HTATSF1, RBBP5, CREB3L1, FBXL12, MIF4GD, INO80C, COL3A1, ELL3, TTYH3, SLC25A35, TM9SF4, KIF19, CARMIL2, UBE2U, CNKSR2, CNTNAP1, SEC23B, DIAPH3, TCFL5, MMP15, STK33, KCNJ1, NMRK2, RASGRP4, TGM6, WDFY4, RACGAP1, HLA-DRA, PREB, B3GNT3, SLC22A11, TMEM141, ST6GALNAC1, C17orf75, PACS2, SLC34A2, PKP1, DNTTIP1, SPAST, ADAM9, SMOC2, TAS1R3, PTPN3, G6PC1, KANK4, IL17B, GTPBP8, NEIL1, RANGRF, ARHGEF26, CLDN3, NEMP2, SLC37A2, DMC1, EIF3B, IZUMO2, IGF1, GP2, PAK6, BMAL2, FOXR1, PLEKHB1, HYI, DPYSL4, TMEM132A, RPA2, H2AC12, COQ2, PNPLA1, ANKRD24, COL16A1, PPP2R3A, BIRC6, DHX36, FBN3, ARID3B, CREM, SAMD7, PANX3, HAPSTR1, MAPK1IP1L, CAMK2A, CEP104, KIAA1614, ATP10D, FSCN1, PSMA7, IP6K1, CDX1, ASGR1, CLPTM1, ANKDD1B, UBE2J1, QARS1, SLC49A3, BCL7B, NPAS3, TESMIN, DENND4C, PPARA, ADGRD2, CHCHD6, PIGU, OTUD3, DAG1, CHKA, SPHK1, LMO2, TULP3, GPBP1, SMYD1, EHD3, CLCA1, XAB2, STIP1, TMEM182, MELTF, MYBL1, PPP1R1B, AOX1, TUBGCP2, SMOC1, AICDA, FKBP10, UMAD1, KCNK9, KANSL3, AK5, KCTD6, TCAIM, STARD10, NEIL3, IFI30, PSD2, DEPP1, SYVN1, PADI6, EIF4E2, EGFL7, ZNF668, SSRP1, CHRNB3, SSU72, A3GALT2, CPLX1, KDM5B, ATP1B2, FBLN1, FAM131B, CCDC68, KLHL14, SAFB, SMPX, CRELD1, USP43, RPRD1A, ZFPM1, CTXN1, EFNA4, NEK8, KRAS, TOB2, OXCT1, FAM222A, COL18A1, IP6K3, RTP1, POLE4, B3GALNT2, NKX2-5, UTS2, TMEM200A, MEPE, LSG1, SOCS4, BCLAF3, LINGO1, ZNF521, IL5RA, FAM3C, KIF3C, MRPL49, SNX20, TOP6BL, NMNAT1, FCRL1, GABRB1, ANGPT1, PABPC4, EML2, USP2, ABT1, LSR, SGPL1, OR6N2, CDH3, GREB1, ESF1, ADGRB1, ZUP1, SRRM3, CAP2, KMT2B, HSPB8, NPAS2, GNA12, ZCCHC7, EPS8L2, CHCT1, CPA4, CEACAM19, PPM1L, PERM1, NHS, COMMD5, ADAMTS13, KCNK2, FEZ1, PRC1, RIC1, RPS6KB1, LMAN1, PDIA6, SYT6, AMPD2, POLN, PIERCE1, CSDC2, MYBPC2, EFR3B, DDX59, NUP85, MYBBP1A, RABGEF1, TBC1D10A, MST1R, CFAP77, XRCC1, CAB39L, BPGM, SSTR2, INSC, NXNL1, PAPLN, UNC5CL, ALG11, MYRFL, ISX, TMEM131, MRPL4, PTPRN, WNT7B, TBL2, TXNRD3, FAM3B, PTRH2, RPS6, PDGFA, NR6A1, ZNF771, RASSF4, MACROH2A2, EXO1, POLD3, ANKRD17, MXD3, USP19, LOXL1, STING1, ZAN, SESN3, MOCS1, PRKX, REG4, NUDT13, TFCP2L1, FNDC1, MCAT, FAM169A, AGAP2, EOGT, CARD14, SIVA1, ZNF512, CFAP161, MATN1, HCFC2, FBF1, CCDC3, ADGRF5, KIAA1958, SCX, ADCK1, BOC, FIMP1, STXBP1, SCML2, SLC4A5, PLEKHH2, ALDH1L2, CSRNP1, DUSP29, YIPF5, ALOX15B, SMPDL3B, CHRM4, SNX3, ENTPD8, SLC22A15, ELAVL4, FAM171A2, ZNF451, ACOT8, IQANK1, CFAP263, BEGAIN, IL1RAPL2, PPP1R21, SELENOI, MFAP5, MINAR2, UBE2E3, HDHD2, CTSH, GALNT1, LARGE2, VSTM2B, GRIP2, GAREM1, ANKRD2, PFDN4, CALHM3, VKORC1L1, GCSAM, ASIC4, NXNL2, B4GAT1, UXS1, SF3B3, KLB, BOK, SOX6, SLC35A1, NKAIN1, ANGEL1, RAPGEF3, CRYBB1, RAVER2, SYNE2, NDUFB6, HNRNPH3, HECTD4, NUP210, IL12B, RHCG, GLCCI1, PROK1, TLR1, PNLDC1, SELENOF, TAP1, CAPN6, TTC3, COPS7A, MRPS22, ANKS6, STEAP3, PPP1R13L, USP6NL, CLEC17A, GSK3B, MPZL1, BFSP1, GHRH, KRABD3, IL18, NOPCHAP1, TMEM204, LUC7L3, P3H4, WDR27, REXO4, CHRNA4, PANX2, GGA3, TEKT5, SMS, MX2, RAB3B, MLF2, FBXO31, CDCA7, COL6A3, TNPO3, NOTUM, CHPF, GAB1, WDR77, RNF14, SLC35D3, CA9, ALS2CL, BRD1, TTYH1, NSG1, WDR26, TBC1D21, SNX33, LRP11, SOX8, SRL, AMELY, KRCC1, SLK, C2orf72, BMP7, R3HDML, CPA2, MSH3, PWWP3A, AHCYL2, DBH, HS1BP3, ZFP82, TRPV1, PDE6B, SLC22A8, CD99L2, ANKS4B, UBE2V1, TP53BP2, POLI, TTF2, CYBC1, C8orf82, ESD, ANXA13, CANT1, YWHAZ, RBM38, MACF1, COBLL1, P4HA2, STK35, PIWIL4, VAX2, FER1L6, MCUR1, IL6, ZSWIM9, LENG8, OPRL1, FAABTP, PLOD1, LMOD1, SPOCD1, PPIB, MICALL2, ANKRD13A, NPBWR2, COL4A5, EFHB, PTPRD, DENND2B, AFTPH, RAB43, DNAAF5, LRRC24, DDX11, GLA, C3orf38, ASF1B, APTX, FOSB, TKFC, RBM25, PDSS2, MAP1B, ARHGAP12, LIN28B, ROCK2, GPR26, GSDME, FAM91A1, TMEM196, MEF2B, PHC3, ITPRIP, SORBS2, SNED1, PLCD3, ADGRV1, WDR86, SEC16B, CNN3, USP40, UCP2, CROCC, CBR3, SDAD1, SSC4D, TMEM45A, CYB561A3, LACTB2, PLXDC1, ARK2N, TMPRSS12, EPB41L4A, YIPF1, PPP1R1C, SAMTOR, SLC23A2, CDH5, COPS8, NUDT14, ZNF362, CPE, FKBP4, NFKBIZ, LGALS12, RANBP17, RNF128, NT5DC2, ZGRF1, CRYBB3, AKT3, ATG4C, GDI2, LYSMD1, KLF16, ABCA8, ANKIB1, MSH2, NUDC, BPIFB2, POPDC1, SLC25A33, CUEDC1, OLAH, HKDC1, FRMPD3, GP5, LHFPL6, CRYBA4, ICAM1, ITGA2B, DUSP6, KLHL24, FCRL3, SOBP, SPON1, BEND4, EHMT2, THBS4, OSBPL5, SCN1A, CDKL1, WWC3, TP73, SMPD3, TEK, STX1B, AGT, CPEB3, PGM5, GTPBP2, ITCH, CENPE, HAPLN3, ADCY5, CCR6, ATG10, GDI1, PCMTD2, UBE3A, CHL1, CEACAM16, ASB1, LY86, SLC30A3, NKAIN4, MYH14, AKNA, SLC16A4, ADIPOQ, HSD17B2, L1CAM, USP35, SUPT16H, CP, IRS1, MTF1, TMEM255B, FAM184B, THSD1, ANKRD6, TTC39B, SMARCA4, TET1, GARNL3, RNF138, SPDYC, HSPG2, YBX2, TSEN15, ERCC2, MYOF, THPO
Column: 12864_2022_8773_MOESM2_ESM.xlsx-B21N_unique_clmr_genes-Unnamed_1
Caption: in a given cell type as cell lowly methylated regions (cLMRs). A total of 3**2**  Additional file 2: Table S2. Genes exhibiting low methylation in a single cell type

Genes (629): MSL1, CENPN, WDR7, ABHD17C, ADCYAP1, CFAP99, ABCF1, AFAP1, FOS, NMD3, KLHL7, SLC41A2, AP3M2, CELA1, TXLNA, ZNF410, HDHD5, CA6, C6orf120, SCN2B, CALML4, PKD2L2, CDKN2A, ACSL4, MSH6, ZNHIT6, LEPROT, TMEM248, CLEC7A, EIF4H, SPG21, HOXA10, RCN3, RUSC1, FBXL13, TRIT1, IPPK, ZFR, YJU2, PAQR3, COL25A1, FCSK, IFT22, VPS35, TSPAN10, COLQ, CRPPA, DUSP5, IFT46, SLC66A1, DPYSL2, FGF6, EGLN3, EREG, ALDOC, TMEM265, APOBEC3B, GPRC5A, TFIP11, BCO1, THOP1, MYLIP, IL12RB1, G3BP1, BNIP3L, WWC2, PHB1, VARS2, RGS5, SLC20A1, TC2N, TAX1BP1, GPR108, SRSF11, TFAP2A, SLC38A7, GJC1, ATP13A2, PAX9, UNC45A, BMPR1A, ZCCHC2, JAG1, ISL1, KLRG2, UBXN8, NEFL, ICAM5, ATP6V1G3, SPARC, ABCC11, NSL1, LCAT, SDK1, SLC6A8, MARVELD3, AAMP, CYP24A1, BRIX1, BTBD1, PYCARD, DAB2, NOS3, TMEM64, GATAD2B, PSMD5, KLHL15, OAS2, EFTUD2, TEFM, LTBR, LRP12, PROSER2, C6orf52, VPS13C, GOT2, SEMA4F, INTS3, TCF25, CLNS1A, IGSF6, FBLN7, TCERG1, KDM1B, CIAO2A, ECI2, SNX17, CDS2, PHYKPL, ANPEP, RIOK1, CYTIP, KREMEN1, RNF10, ARRDC5, VCAN, SP7, CLEC1A, MRTO4, SMAP2, GLMN, FUT7, ASB11, LARP1, DNAJB1, USP7, HES1, DNAJC25, ZNF436, SUCLA2, RGL3, CTSS, IL31RA, SMIM5, TLR2, SPRYD3, MPP2, PITRM1, DRG1, RAMP2, SSR2, NOX1, LPCAT2, MEN1, LRRC31, DENND6A, BTRC, GALNS, FCAR, FAM50A, EMG1, ZDHHC9, MIP, RUVBL1, ORC2, ST3GAL2, MRPS2, AEBP2, NISCH, TMTC4, FFAR2, BCL2L15, DBN1, E2F7, THSD8, SCYL1, TRIM39, SCN3B, NDUFAF4, MS4A2, TSEN34, GKAP1, PHF12, DRC9, LSAMP, ZBTB2, PHEX, GPATCH2, TSC22D4, CEP95, PALS2, TMEM71, MRRF, ZNF75D, CBX8, MAP2K1, CSPG5, RANBP6, PLAUR, NCBP1, RILP, VSTM1, MINDY1, ARHGAP21, MCM3, CLASP2, KLF6, TIGAR, COMT, CRKL, PSIP1, ARHGAP35, RNF123, TMEM165, EN2, KNOP1, AQP9, CAPN2, GATD1, SLC2A6, MIER2, ACSS2, TLK2, GFPT1, SDHB, LAMTOR1, GAPVD1, UBQLN1, MYL9, SPATA2, WASHC4, S100A11, SLC12A4, MXI1, CXCR4, FNIP1, IQCK, CNTROB, ADIPOR2, NFATC2IP, C9, NFU1, BLTP3B, NOP58, APH1A, ZNF672, TEX28, MAML1, PRELID1, ABHD16B, PIR, CHI3L2, PPP4R3B, PCK2, BNIP5, BNIP1, H1-3, DYNLL2, TNFRSF1B, FKBPL, MRPS28, GJB1, PRKRIP1, CWC27, TRIM13, TSTD1, UBE2H, ZDHHC2, CEBPD, TRNT1, NR4A2, MIIP, ST8SIA4, GOLPH3L, DNAI7, DHX35, VIT, HRH1, HDAC3, FRMD5, XPNPEP1, NHEJ1, BZW1, SRP19, ANXA7, KLRB1, SLC38A9, PKD1L2, ZNF276, QTMAN, MT1A, FBXO11, TTC13, SERAC1, ERCC4, DACT3, GPD1L, NMNAT3, TET2, KCNK6, KCNN4, AJAP1, MRE11, SLC7A13, POLE, CACTIN, ELAVL2, GNL2, CHD9, C1orf116, HSD11B1, FAM76A, TYK2, STK25, MRPL37, SLC25A44, PGRMC1, ABHD3, EMX1, B4GALT4, GABARAPL1, OSBPL11, HS3ST3B1, CASC3, HOXA7, MFSD2A, PRLHR, RBL2, RNF34, HOXB3, UPB1, KIAA0319L, CA4, SETD7, SLAIN2, KCTD13, PTCH2, FEM1C, RCBTB2, KRT75, CTNS, RINL, TLE3, SEC24A, ZNF202, TUBA1B, WNT2B, TATDN1, NRIP3, TRPC5, TM2D3, LMAN2, ERO1A, VPS9D1, USP21, GMFG, HIC1, EFEMP2, C16orf89, PDIA4, PTPDC1, GPCPD1, EIF4ENIF1, PIBF1, C9orf78, JMY, RBBP8, KRT28, CLCN7, DDX49, GTF2E2, DR1, ARMC3, ADK, IL33, ASRGL1, ZNF251, NPTN, KCNJ9, PDCD1LG2, ERI3, COG4, CCDC85A, DNALI1, ZNF512B, TEKT3, PMF1, CPLX2, ATXN2, ZNF316, DEK, SUV39H2, SPOPL, CRBN, PRKACA, ZMYM1, EAF1, RNASEH2A, EGFR, SOD2, DLL1, COMMD1, CCSER2, GRP, CCDC125, ACAA1, SLC25A19, CLN8, SLC48A1, TUBG1, SECISBP2L, INPP5K, GZMA, HAVCR2, STXBP3, ATP8B4, CD276, KATNAL2, GNE, COL5A1, GNL1, TRIM3, GNB1L, SMCHD1, CDK1, ZFAND4, LMNB1, MITF, RNPEPL1, MMS19, GRIN3A, BGLAP, APRT, POU4F2, ACE2, RBM18, VNN1, PEF1, TNFAIP6, PLIN3, NT5DC1, PRPS1, SLAIN1, NOS1AP, FDPS, CEP250, MAT2A, ZNF507, HOXB5, CORIN, HAL, AKR7A2, TSNAX, IRX2, ISCA2, EIF1AX, MAPRE3, ARX, TGFBI, RGSL1, COX5A, LAX1, PTGES3L, DCUN1D4, CRYL1, SLC25A28, SEC11A, HAUS5, GPAT3, MPST, HOXD10, PAXIP1, LIN52, SLAMF8, RAD51C, PLPP1, FAM168B, CENPP, ODAD3, ACOT4, CLTA, COX6B2, PYGM, MBOAT7, ZXDC, ATAT1, ARL8A, ZDHHC13, ATP6V1G1, KCTD1, CCDC18, FNBP1L, GPHN, HTRA3, CASP10, CDKL3, GPR37L1, TSPAN13, SPAG5, KLHL32, ASNS, CLUH, MARK3, MTOR, SNAP47, RNF39, CUL1, DHODH, SACK1A, CCL8, DSN1, PLCB2, PSMB10, MFSD8, TMCC1, RHOBTB1, RPL7, CFAP73, RAD1, EFCAB5, CDCA2, TBPL1, PPT1, DHX34, ALDH1A2, CNEP1R1, MTDH, CRYBG1, DENND4B, SPG7, RB1, AZU1, APC2, PROX1, CELF5, CEBPA, SART3, C3orf70, TUBA8, NCBP2, SLC9D1, TMEM192, WDR36, IL1RAP, GYG1, PSMB2, PIP5K1C, POP4, ACTL6A, BMP1, ZFP36L2, UFC1, TSPO, CDADC1, AKAP10, C17orf67, PPP2R2C, AP3S2, WWP2, LRRC8A, SAPCD1, NEU3, KPNA3, DHRS3, KLC4, SENP5, UROS, SCARF1, CKAP2, SCRG1, SCTR, ARHGEF37, ANAPC15, GRXCR1, SMURF2, SIN3A, CDC42EP4, PCYT1A, SLC43A3, RASGRP2, TMEM9, ISLR, SMARCA1, DLEC1, CNTN4, RFLNB, PALM, ZNF513, DNAJC18, SLC41A1, XPNPEP3, ACOD1, SLFN14, WNT5B, ATG16L2, TAS1R1, EXOC6B, TNFSF9, ZNF75A, LRRC17, JAK2, ANXA9, PDCL, TMEM120B, KAT8, ACTR5, CLIC2, DNM1, CPAP, TTC17, WDR73, PRRG4, AP2S1, HLX, FBXW4, RLIG1, PAK1, GPR35, ATR
Column: 12864_2022_8773_MOESM2_ESM.xlsx-B21N_unique_clmr_genes-Unnamed_2
Caption: in a given cell type as cell lowly methylated regions (cLMRs). A total of 3**2**  Additional file 2: Table S2. Genes exhibiting low methylation in a single cell type

Genes (99): BDH1, DKC1, NUDT7, SELENOK, PKIB, HMBOX1, POU4F3, RNF166, IL17RB, FASTKD5, PHYH, ODAD4, TBR1, N4BP3, DHRS7B, CHPF2, TFDP2, GRTP1, NDE1, RNASEH2C, PDPR, DCPS, NKIRAS2, PIGA, PTPN7, MTRF1L, OR6S1, GADD45B, FAM178B, KCTD21, AHCYL1, SLC4A2, TMOD3, BPIFC, AATF, HSPB9, PARP4, SEC22C, ELAC1, SMAD4, CHSY3, HSD17B12, NSUN4, ZC3H12C, ATG3, GEMIN8, MAP3K2, WDR37, PYGL, PROSER1, NFYB, EN1, CALHM6, SLC23A1, MRM3, GTF2F2, ACVR1, DHRS11, ALX4, COPZ1, KCTD4, RARG, PRCC, KCNG1, UBE2W, LSM7, ASXL1, MOXD1, SRPRA, FREM2, HLF, ALAS1, ENTPD7, SLC12A5, ENPP2, SS18L2, CCDC47, MDM4, CHDH, ZNF385C, ABRAXAS2, E2F2, RSPRY1, FEZF2, GRK7, FOXRED1, DDX39A, PBX3, HGS, AIDA, VIRMA, SETD2, ADGRG2, BANP, ACTR8, MED14, OGFOD3, TMEM45B, TRUB2
Column: 12864_2022_8773_MOESM2_ESM.xlsx-B21N_unique_clmr_genes-Unnamed_3
Caption: in a given cell type as cell lowly methylated regions (cLMRs). A total of 3**2**  Additional file 2: Table S2. Genes exhibiting low methylation in a single cell type

Genes (227): LCORL, BEND6, PDS5B, GPX1, LATS2, ADAMTS5, CUL4A, ZMYND11, NOS2, KISS1, HERC4, TGDS, LTN1, AVL9, ZFP28, CACNG5, KBTBD2, POLR3A, NSUN6, OTOP2, M6PR, CA5B, RCC1, PLBD1, ATP12A, VPS54, CAPN9, SNCA, HEMK1, PEX16, NEK4, EXOC3L2, CD72, STRN3, PGM1, B2M, CES1, MOCOS, STARD7, RNF6, CDH12, SKIC3, YIF1B, NAA40, BICDL1, SEMA3A, PLA2G7, ADCYAP1R1, WFDC9, FAM174B, BRINP1, VAMP5, TMC5, EXOSC2, ARAP3, STPG2, CCL5, METTL16, B4GALT5, GPR55, PTBP3, PVRIG, DCTN5, AVPR1A, ARFRP1, PRELID3A, CIZ1, E4F1, SPRY2, EDDM13, GPER1, CISH, EXOC1L, AP4S1, SUMO2, GIGYF2, ISYNA1, SYNRG, GABRG1, SOCS5, WBP2, ERBB2, ATG4A, GNLY, ENKUR, SLC13A5, CHTOP, BLOC1S4, MAVS, MYH15, LRRTM4, MGAT4B, FBXO39, TNXB, EVPL, GCC2, OR2D2, HBE1, DPYSL3, ZFP1, HERPUD2, TGFB1I1, SPP2, LRRC7, GPX7, C1QTNF7, IFNGR1, NTF3, TBKBP1, IFTAP, SGPP2, STAG2, BHLHE40, HSD17B7, DSTN, PELI3, ZNF532, XK, ANKHD1, CYTL1, CHST9, PTGER2, SREK1, NIPSNAP2, FAM43A, DHX57, KCNMB3, CLTC, CCSAP, WDR4, COL22A1, S1PR5, ASDURF, LRTM1, KCNS3, GPATCH3, DIO2, KCNIP4, PRDM5, KCTD16, SUCO, PLK1, DYNC2H1, FHIT, PAQR5, TPRA1, GDA, MME, DNAH11, SOX5, NKG7, FIGN, MARCHF11, FBLN2, BAIAP2L1, CDH19, ASNSD1, GALNT13, NUTF2, CX3CR1, NEDD4, TMEFF2, MYH3, TMEM222, CYP4B1, NAPB, PRKAR2A, DAAM2, KCNJ15, SLC7A2, SMUG1, BAIAP2, MYT1, TRIM71, MEST, SLC5A2, CLNK, CBX5, GRID2, RNF182, MIDN, NPFFR1, AMZ2, NETO1, NEB, NAGPA, SLC52A3, EFCAB7, FLNA, MAPK8IP1, EBF3, SMPD1, TEAD1, RERG, MS4A12, TNC, SPINK5, NSG2, TMEM114, DAPK2, GPR37, DGCR8, RAP1B, FGL2, MLXIP, OSMR, PCP4, ZNF470, POLB, SPON2, TRAF7, NDST4, PTN, SLC19A1, CACNA2D3, HDX, FREY1, CASP7, USP49, NCLN, CCNL2, PROM2, CREBZF, RAB40C, STAT4, GOLGA1, PAX3
Column: 12864_2022_8773_MOESM2_ESM.xlsx-B21N_unique_clmr_genes-Unnamed_4
Caption: in a given cell type as cell lowly methylated regions (cLMRs). A total of 3**2**  Additional file 2: Table S2. Genes exhibiting low methylation in a single cell type

Genes (46): NUP58, RGS21, MROH2A, NYX, SHLD2, ABCD3, PRKAR1A, PPP2R5B, MMAA, SLC6A1, TAF1A, FTCD, REEP2, P4HTM, NFRKB, SECISBP2, DCBLD2, ZC3HC1, SHLD1, CCDC97, PTCH1, CNN2, SMAD1, STMN1, BLZF1, IGFBP4, AGPAT5, PPCS, IHH, CDH18, TMC6, NFYA, WDR6, RBM17, LIG4, CDPF1, TMEM41B, WNK2, UQCC1, LRRC70, ERMARD, CDCA7L, GFOD2, SCUBE3, ASAH1, IPO7
Column: 12864_2022_8773_MOESM2_ESM.xlsx-B21N_unique_clmr_genes-Unnamed_5
Caption: in a given cell type as cell lowly methylated regions (cLMRs). A total of 3**2**  Additional file 2: Table S2. Genes exhibiting low methylation in a single cell type

Genes (22): GTPBP4, ATP1A1, CFAP44, SLC4A7, DLEU7, KRT85, TTC33, RAB10, UBLCP1, SFXN1, GPIHBP1, ENTPD6, DKK2, RNASEH2B, KCNG3, TMED4, COX6A2, SYT12, LSM6, UNC13B, CNNM3, MLPH
Column: 12864_2022_8773_MOESM2_ESM.xlsx-B21N_unique_clmr_genes-Unnamed_6
Caption: in a given cell type as cell lowly methylated regions (cLMRs). A total of 3**2**  Additional file 2: Table S2. Genes exhibiting low methylation in a single cell type

Genes (357): SLC14A2, SCIN, CHST8, CPQ, EIF3H, GASK1A, CCND2, NFE2L3, PSMD7, C12orf56, DCLK2, QPCT, DSC2, SPO11, CSMD3, TSHR, CPSF3, RPS4X, PROCR, CDK12, ARHGAP44, TARS3, FYB2, GABRA1, MTHFD2L, PRKG2, GLRB, HAPLN1, FAM53C, ZNF638, CABP7, KPNA6, ELOA, SEPTIN2, ULK2, SLC75A1, SLC38A11, CIPC, TMEM130, PHF11, ACSL5, HPRT1, DPH6, TMEM186, UBP1, NOS1, SF3B1, TGM2, LRIG2, GRIN2D, KIF3A, PPP4R2, MDFIC, CEP72, ACKR3, ZNF583, XPOT, GNA11, UTP20, RAB27A, SLC9A8, RECK, CDKN2D, POLR2B, TEAD4, DRC1, TRIM37, LINC02210-CRHR1, ELK4, API5, SBSPON, GRAMD1C, PPFIBP1, KTN1, ZNF646, NFKBIB, DPF2, PLCE1, DCC, SASH3, NOP14, ADAMTS19, KCNH5, APOD, ZKSCAN2, DNAH10, B3GAT1, INSIG1, GNB4, KIF21B, RRP1B, ZNF79, DDX17, MRPL55, SLC5A3, CCDC171, DNAJC27, CETN1, MB21D2, SGSM1, TRPC6, KRT25, DENND2C, ENDOD1, LTO1, NPHP4, NWD1, ASPM, MAP4, PCDH10, DLX4, SLTM, GABRR2, SMTNL2, PRSS53, HAAO, PSMC2, TTC9C, GPR158, SLC8A3, SOAT2, TMEM89, SYT16, TULP1, NOTCH1, RNF214, YIPF4, ITGB3, DNAH6, SAR1A, IL17A, PLD1, DPH7, PGAP2, SPART, DPYS, RRM1, NOX4, KIF5C, OTX1, GRIA2, CERS3, VKORC1, USP28, MAST1, AKAP6, LAMTOR3, CD226, HDGF, SLC7A5, METAP1, SYT7, MARCHF10, ZIC5, CARD19, SERPINA5, SEMA6B, MARCHF4, AXDND1, DNAJC2, SLC35E4, MKLN1, ELAC2, GUK1, HOOK2, ERLEC1, ESRRB, RSBN1, DVL1, BUB3, PARP14, BACE1, KCNA4, CCNK, L3MBTL2, REPS1, HCN4, KRT77, AMDHD1, CDH1, MCTP1, DEPDC1B, PROKR1, EED, GBE1, ZCCHC14, EPM2AIP1, TJP1, USP1, RPL5, CLCC1, EEIG2, FREM1, APBA2, UTP11, ACACA, TRHDE, DCBLD1, PLCZ1, POLR1D, NUP50, CAND1, KRT32, MRFAP1, ANKRD31, RNASE4, TOMM70, NR2C1, CBLL1, MTMR2, RCL1, NSD3, TMEM38A, CTLA4, CALCR, FBXW8, BATF2, MTTP, SNRNP40, IL12RB2, UNC13D, FGD5, NELL1, DUSP3, TIGIT, C4BPA, CA13, FAIM2, SHC3, AVEN, GALNT18, NRG3, SMAD6, RASSF8, NDUFA6, RAE1, MFSD6, ZNF527, EFR3A, PCDH7, CREBL2, ARPC2, PATJ, NPHP1, TNIP3, ERICH4, DBNDD2, CDC25B, FNDC3B, PIGX, SPMIP11, TCN1, SC5D, OCLN, GLI3, RNF103, PTPRZ1, TRPA1, USP15, PTPRO, IQSEC3, SLC37A1, ENPP6, CSTF3, ADNP, SON, TBCA, CDC7, TRA2A, SPRED1, CHRNA9, PSKH1, SLC17A4, PKP4, GLIS3, DOCK8, CASQ2, RTTN, C8A, CXCL2, HSPA8, ZFHX4, VSX1, MXRA8, CCDC150, CGNL1, HOOK3, SEC61G, GIPR, LRRC27, WLS, SLC2A13, UGCG, PMVK, IL4, BCKDK, CARS1, KRI1, OXA1L, ZNF304, IL17RD, UACA, GATA6, STX6, TTC12, AZIN2, KLHL42, TRAFD1, IGSF9, CLMN, NAA16, GJA3, PPAT, STYXL1, NEGR1, S1PR1, MYO7B, TEX11, TNFRSF4, SNTG1, RNF17, PAQR8, ATAD5, CD3D, MEIOB, PAH, WIPF2, CMTM2, CPVL, CTTNBP2, PDLIM3, AFM, DNAJA2, PRTG, FAM204A, TAB2, HACD1, CIMIP1, NR2E1, LMNTD2, DARS1, ADGRF4, HAO1, SERTM1, ZFP36L1, ARHGAP9, SEPTIN8, JAKMIP2, TOMM7, NEO1, MDN1, NEUROD2, PRKCI, PNP, NKTR, PPP4R4, TUBGCP3
Column: 12864_2022_8773_MOESM2_ESM.xlsx-B21N_unique_clmr_genes-Unnamed_7
Caption: in a given cell type as cell lowly methylated regions (cLMRs). A total of 3**2**  Additional file 2: Table S2. Genes exhibiting low methylation in a single cell type

Genes (93): RBMX, AHR, ARL5A, PGLYRP3, TNFSF11, CUEDC2, NUDT19, CYP20A1, ARL6IP1, ZMYM2, SASS6, ALAD, BFAR, AGL, ERFL, CACNB1, DPP4, OCIAD2, ATG2B, CDC5L, R3HDM4, HOATZ, ARF6, KIF14, SRGN, VANGL2, HDAC2, SRSF3, SH3BP4, PLCL1, CDC25C, CEP89, VPS16, FBXO33, ALOX5AP, KMT2E, HNRNPH1, DGKK, RANBP2, TMEM94, PIAS4, PARK7, MAP3K7, XRCC2, PDHA1, TAPT1, ELP1, USO1, PRKDC, FIGNL1, ELP5, SERHL2, RASA1, PPP1R9B, RPP40, TSC22D1, CD48, SLAMF7, LEPROTL1, TRIM22, SPIN4, KLHDC2, AKR1B1, TTLL1, OAZ2, C9orf85, HADHA, IRX3, HIF1A, LPL, PPP1CC, SLC38A4, KL, BTG4, PDK3, TWSG1, KIAA0319, EEF2K, SF3A3, CCDC174, LIPH, CCR8, TOMM22, GSTO1, SCEL, TCERG1L, UBA1, MSN, TFCP2, KLHL1, POLDIP3, ELOVL3, WDR45
Column: 12864_2022_8773_MOESM2_ESM.xlsx-B21N_unique_clmr_genes-Unnamed_8
Caption: in a given cell type as cell lowly methylated regions (cLMRs). A total of 3**2**  Additional file 2: Table S2. Genes exhibiting low methylation in a single cell type

Paper: PMC9367135
